Paper: PMC4432663
Gene lists read by software from the paper's tables and supplementary files (Rummagene). Names were converted to human gene symbols, whatever the organism studied; row order is not kept.

Column: fonc-05-00095.nxml--Gene_names
Caption: estimates of both P-site and protein effect for drug sensitive and resistant populations of LM-MEL-**2**  Regulated phosphosites in drug resistant cells and the prediction of putative regulatory kinasesPRKCAPPP2R3AMYL12BGPR143DSTNRPS6TPRPCYT1AHERC2MCM3RPLP1RPLP2IRS2DDX24RRAGCANKS1ASEPT09CLASP1SPAG9ARHGEF40MAP7D1FAM129BSQSTM1NMD3STX12NEDD4LARHGEF11ARHGEF1MAP1AIGF2RNESMAP1BPDLIM4
Genes (32): ARHGEF1 PRKCA TPR IRS2 CLASP1 ANKS1A NES IGF2R GPR143 MAP1A STX12 RPLP2 HERC2 MYL12B RRAGC MCM3 ARHGEF11 NEDD4L ARHGEF40 MAP1B SPAG9 NMD3 MAP7D1 RPS6 DSTN DDX24 RPLP1 NIBAN2 PCYT1A PPP2R3A PDLIM4 SQSTM1

Column: datasheet_1.xlsx-Sup_Tab_7_Meta_analysis-Gene
Caption: Click here for additional data file
Genes (83): ARL6IP4 NUCKS1 ARHGEF40 RETREG3 NEDD4L MAP7D1 PRKCA LARP1 GYS1 SQSTM1 IGF2R NMD3 TRIP12 WDR62 PDCD5 CLASP1 NIBAN2 TOMM22 RRAGC RPLP2 MCM2 SASH1 DDX24 EIF3J AHNAK OSTF1 RPLP1 PPP2R3A FMN1 TPR SPAG9 H1-5 CCDC6 ITPKB RALY HSPB1 ATP2A2 ARMCX3 NCOR2 PRKD3 MARCKS RSL1D1 TOP2A RPTOR HERC2 LMNA LIMA1 SRSF4 DSTN GPR143 PCYT1A AGFG1 STX12 ACSS2 TOR1AIP1 CNOT12 PA2G4 SEC16A CDC42EP4 ARAP1 DNMT3A RPS6 MAP1A CTTN DDX54 PDLIM4 MYL12B IRS2 MYO1C MAP1B PKM NHSL1 PPAN-P2RY11 ARHGEF1 ANKS1A NES RTN4 MYO9B SHROOM2 RPS3 LRRFIP2 ARHGEF11 MCM3
